Source: Rummagene, which extracts columns of genes from supplementary tables. Genes are given as human symbols even where the study used another organism, and not in the table's order.

Genes (29): AXIN1 BAZ1A CSRNP3 DTNBP1 ETV1 FOXA1 GTF2H3 HSDL2 IRS2 KLK3 MBIP MIPOL1 MYO7B NFKBIA PAX9 PNN POLR3A PPP1R9A PPP3CA PRKCH RALGAPA1 RTRAF SEC23A SLC25A21 TGFBRAP1 TOGARAM1 TTC6 WNT10B ZNF462
Column: NIHMS1530922-supplement-Supplementary_Table_1.xlsx-Supplementary_Table_1-Unnamed_2
Caption: 1j. RNA-seq calls of structural variants (SVs) revealed a high prevalence (Fig. 1b and **Supplementary Table 1**)

Genes (6): ASXL1 DGKB ERG ETV1 MYC SKIL
Column: NIHMS1530922-supplement-Supplementary_Table_5.xlsx-Supplementary_Table_5-Unnamed_3
Caption: ‘FAST’ (class1), ‘FURIOUS’ (class2), and ‘LOUD’ (class3) aberrations of FOXA1 (Fig 2h, 3i, 4e, **Supplementary Table 5**)

Paper: PMC6661908
